Paper: PMC12745396
Source: Rummagene, which extracts columns of genes from supplementary tables. Genes are given as human symbols even where the study used another organism, and not in the table's order.

Column: DataSheet1.docx-0-Gene_Name
Genes (30): CREB3L2, MKI67, TIA1, LIMD1, CYB5R2, S1PR2, CD274, TNFRSF8, MYC, PIM2, PRDM1, SDC1, IRF4, CCDC50, DNMT3A, PDGFRA, RAB29, MAML3, TNFRSF13B, MME, CR2, ITPKB, CD5, SP1, TP53, CXCR5, MYBL1, NANOG, SERPINA9, CR1

Column: DataSheet1.docx-1-Unnamed_0
Genes (18): NLRC5, TYMS, ANGPT2, RELN, EXO1, TNKS, IL2RA, CCL18, GPR160, FOXP3, TLR1, MAML2, TCF3, ZAP70, CD47, IL18R1, MLH1, MAPK10
